Paper: PMC11389791
Source: Rummagene, which extracts columns of genes from supplementary tables. Genes are given as human symbols even where the study used another organism, and not in the table's order.

Column: sciadv.adp4408_sm.pdf-1-Target
Genes (6): CPT2 CPT1A CFTR CPT1B DUS2 PDE4A
